Source: Rummagene, which extracts columns of genes from supplementary tables. Genes are given as human symbols even where the study used another organism, and not in the table's order.

Genes (35): DDIT4, HOMER1, PHKA2, SAP30, HS6ST2, EGLN3, STC2, SLC16A3, GPC3, G6PC1, ADH1C, KIF20A, CXCR4, ANGPTL4, GAL3ST1, DCN, ISG20, HK2, TGFBI, ALDOC, VEGFA, ADH1B, ADH6, FBP1, MIOX, PPFIA4, SPAG4, PCK1, ALDOB, IGFBP3, EFNA3, HK3, ENO2, PCK2, NOL3
Column: Data_Sheet_4.xlsx-DEGs-id
Caption: the intersection of the DEGs and 245 glycolysis-related genes, which contained 35 glycolysis-related DEGs (**Supplementary File S4**)  Click here for additional data file

Genes (843): FATE1, RNASET2, BIRC5, LOX, DTX1, ADH1B, GDF6, FOXM1, EBF2, TFCP2L1, FGF9, CD300A, MMP9, PAH, SELPLG, MS4A6A, CLCNKB, SEMA6D, PLEK, ADA, CDCA2, IL10RA, SFXN2, CD27, S100A14, MSLN, CGREF1, NGF, PLPP4, CORO1A, UMOD, PNCK, HOXB9, LZTS3, SIGLEC10, PSTPIP1, IL20RB, AGAP2, CD3G, KCNK3, SFRP1, CD37, SIGLEC9, MELTF, EFNA3, MYO1G, B4GALNT3, GGACT, CD52, CFAP96, MYEOV, KCNJ1, VWF, LSP1, TMEM178A, CCL20, FKBP10, BEST4, ADAMDEC1, MTURN, LST1, OLFM4, IGFBP3, NPHS2, CAVIN3, PTPRO, IL21R, MSR1, KNG1, COL4A4, APOC3, TENM1, GLDC, CYP4F3, FPR3, TMIGD3, TNFRSF9, VTCN1, UBE2C, H4C4, ALPI, GJC1, CLEC2B, ITGAL, ESRRG, SLC34A1, CSPG4, GATM, ELF5, SLC7A13, GUCA2B, LZTS1, ALDOB, MYBL2, REEP6, ADH6, H4C5, ATP8B3, CCND1, SOSTDC1, SLC11A1, MARCO, CPAMD8, WT1, MECOM, CLIC5, RASD2, CES4A, CHI3L2, IGFBP1, GAL3ST1, MS4A7, APLN, DPEP1, CHL1, CCL4, AFM, KCNMA1, DPT, ITPKA, GSTM3, SLC5A2, HES4, CD3D, CSTA, DGKD, ACY1, SPTBN2, MZB1, CREB3L3, CLDN8, AIM2, THEMIS2, EOMES, IL12RB1, H3C10, CYS1, GRIK3, B4GALNT2, TBC1D10C, PRND, TMEM207, CD7, HLA-DQB2, INHBB, CLEC7A, LRRC25, CCDC88B, S100G, ADGRF1, PLCL1, TNFRSF4, PLG, EPO, FAM151A, PLXDC1, SH3GL2, CAV1, HLA-DQA1, MRGPRF, HAPLN3, LGALS1, SLC13A3, COX4I2, CTHRC1, ERMP1, HK3, MUC3A, ADSS1, PILRB, UPP2, BIRC3, SAA2, SLC30A2, ORM2, PCK2, ABCC3, XPNPEP2, TMEM61, LGALS9, KCNJ10, MTCP1, L1CAM, PCP4, RNASE2, FOXC1, SLC47A2, SYT7, BARX2, AHNAK2, KDF1, C1QC, LAG3, C16orf89, SLC12A1, CCL4L2, DDIT4, CAPN12, CD3E, SLC13A2, SAP30, VAV1, TMEM45A, APBB1IP, BCL2A1, C19orf33, C1orf116, KISS1R, LRRN2, TNFSF13B, SLC37A2, AP1M2, NCKAP1L, TMEM52B, ITGB2, ASPNAT, CA9, ENO2, PROX1, CYP27B1, SIGLEC1, PHYHD1, HAO2, TYROBP, SERTM2, ST8SIA4, PRDM1, HRH2, SIGLEC8, ERICH4, SLC17A9, MMP12, LTB4R, COXFA4L2, RASL11B, GBP5, IGLON5, LILRB1, PLEKHB1, TUBA3D, ANGPTL4, KCNE3, NOG, TACSTD2, SLC18A3, TNFRSF18, NKG7, ATP1A1, ARMH4, DNAJB13, FAM222A, SERPINA5, CLMB, CGNL1, CD84, HMOX1, ETV7, LGI2, H2AC13, PLPPR5, CD96, MAP4K1, BIRC7, FABP6, FASLG, TIPE2, NDNF, C1QL4, SCARB1, SCNN1B, PRR15, EIF4EBP1, DAO, SST, NT5DC3, KIF20A, CRIPTO, SUCNR1, COL11A1, FBP1, LAPTM5, LIPH, REG1A, PABPC1L, FDCSP, STAMBPL1, CXCL11, C1QL1, MAN1C1, SLC2A3, BMP6, KLHL6, PADI1, HS6ST1, GZMA, CALHM6, PPDPFL, ENPP3, TNNC1, TMEM255A, PRR15L, PRAME, CYFIP2, SLC16A3, SLC14A2, CXCR3, CST7, TEX11, NPTX2, PPP1R1A, GAL3ST4, HK2, PTGER3, NAP1L2, ALDH6A1, FCGR1A, SCG3, SLC60A1, GRIA4, CLDN16, H4C3, ANKRD2, CLDN19, NIPAL1, TMEM72, CP, SLC6A3, PAQR6, CD72, TMEM92, HILPDA, PSAT1, TNFAIP6, AGMAT, CDH16, SLAMF7, SCGN, F11, POU5F1, IRX1, ST6GAL1, HS6ST2, LPCAT1, PLA2R1, SERPINC1, FAM78A, SLC9A4, MAP3K7CL, MUC15, RAP1GAP, DCN, BAAT, OR2I1, SLC52A3, PSORS1C1, FAM167A, MRO, NUSAP1, SASH3, SOWAHA, TOX3, SLAMF8, VSIG1, XCL2, VAT1L, EPCAM, HSPB8, MYO3A, CD86, GNLY, PPFIA4, LY6H, CD68, LAT2, PLPPR1, FGB, EFHD1, HSF4, CCL5, APOC1, FCER1G, CLEC2D, CD300LF, GGT6, PTH1R, ITIH3, FCGR3A, LILRB4, C11orf86, TGFBI, DOCK2, FGD2, MOXD1, P2RY1, STMN3, GPR35, MGARP, HLA-F, TNNT3, SLC36A2, HOXB8, SPAG4, ZAP70, PDE1A, BATF, COL1A1, CYP4F2, ZNF395, ALDH4A1, TYRO3, PRSS35, PTTG1, COL5A3, BICDL1, SORCS3, DLX5, ANGPTL1, DOC2A, NETO2, MCCD1, DNAH11, FABP7, SAA1, VEGFA, PNMA2, TMEM91, EGF, PYHIN1, PARVG, RASSF2, FGG, HLX, ESRP1, CRP, CHIT1, ARHGAP9, CCN5, APOL1, SLC12A3, CTSW, TSPAN8, HLA-DQA2, TPSG1, SLC7A8, DIO1, FAM3B, NOL3, SMIM5, RASAL3, CDKN2A, PLAU, RGS5, MAP7D2, HSD3B7, CXCL5, F2, FAM193B, ARL4D, PRR7, C1QB, GALNT3, AQP3, CIMAP1B, SNX20, RNF150, SPINK13, C3, SUSD4, DCXR, SERPINE1, RIMKLA, INHBE, CPA4, CWH43, OSCAR, LY86, AKR1B10, EDA2R, SLC17A4, ACKR3, HLA-G, EHF, PCSK6, RAB42, PLIN2, CGN, TMEM174, NELL1, LAMA4, C1QTNF6, SORD, GAS1, MCHR1, MAPK8IP3, PLA2G7, VASH1, SLC4A1, RGS1, GOLGA8A, MAL, MIOX, ELOVL2, CDH3, PPP1R14D, OR51E1, GPR174, ANO4, EMX1, UBD, SLC4A9, COL5A2, FERMT3, HS3ST2, ATP6V1B1, TJP3, CRHBP, CD1D, SHISA3, GATA3, TMEM74B, C1orf162, FAM171A1, RASD1, EPS8L3, CASR, OLFML2B, ABHD17C, PAEP, ESRRB, EGLN3, TMPRSS2, NPHS1, TMSB10, FGF1, OR2A4, CD8B, SDS, CDON, P4HA3, CD5L, CLCNKA, ADAMTS7, MT1F, LILRB2, ALOX15B, SLN, SLC9A3, HPD, P2RX7, IL2RB, ABAT, PGF, TNFRSF14, LAD1, PHKA2, HSPB7, ARHGAP22, HLA-DQB1, PROM2, TENT5B, LBP, PIK3R6, EHD2, ASPHD1, SLC16A1, RAB25, SH2D1A, SCG2, MCAM, FBXO2, VWCE, CD247, IKZF3, GMPR, MT1G, CDHR1, ITGAX, CLDN10, CLSTN2, FCHO1, AQP2, MARVELD2, SERPIND1, LYZ, FMNL1, DNASE1, CDH4, DNASE1L3, OLFML2A, SLFN13, DEGS2, ACSF2, SLC22A8, ACAN, TMC4, COBLL1, TRIM63, AQP9, CD177, SCNN1G, GZMK, OVOL1, LGALS12, TIMP1, GPAT3, SLC22A13, GZMH, NUAK2, PRODH2, TRPA1, UCN, HOXB6, PFKFB4, NMB, SLC14A1, TRIB3, FXYD4, TF, PRIMA1, CRTAM, B4GALNT1, BTNL9, PIPOX, STAC3, CTSE, SH2D2A, NMRK2, SLA2, SOST, FABP1, SLC1A3, ANK2, RAC2, SCNN1A, IL33R, AOAH, SLC34A3, PSMB9, TYMS, COL4A5, SIRPG, SPI1, DDN, GABRE, PADI2, SLAMF6, C1orf226, AVPR1B, LOXL2, CDK18, TREM2, PLA2G4F, FMO5, STRA8, SLC29A4, DEF6, CASP14, PCK1, KCNK13, PTPRN, MT3, PGGHG, F2RL3, BSND, LAIR1, KRT17, SEZ6L2, IL4I1, BTBD16, HAPLN1, ASPDH, PRKAR2B, CDC50B, HOMER1, PAPPA2, TYMP, TREH, MT1H, ATP2B2, EPCIP, STC2, CTXN3, MSC, WAS, CD8A, SHISA2, IGLL5, HHATL, AVPR2, TPX2, GSG1L2, C1QA, DOK3, CHGB, GCGR, DNER, BHLHE41, COL9A2, THBS4, ADM, SIT1, TIGIT, CD300C, C5orf46, CD36, CXCR6, TCEAL2, SLC22A12, DACH1, SLC22A7, EBI3, COL23A1, ITGB6, GAS2L3, TRIM9, HMGCS2, TMC8, CADM3, PIP, PDCD1, PRF1, CSF3R, DIRAS2, CALB1, SLC16A5, NR0B2, LGI4, APOBEC3G, RPS6KA6, CA8, JAK3, KLHL13, CXCL10, PLA2G2D, CYP3A5, PIK3R5, HP, LCP2, C2, WNK4, KLK4, APOBEC3H, C7, SIM1, CD6, TCIM, KRABD3, TNFSF9, SLC5A1, PDGFRA, ISG20, CALCA, ANGPTL8, HHLA2, CYP2J2, TBX15, SLC15A2, S100A2, ALOX5, APOBEC3C, NXPH4, ATP6V0A4, GPR15LG, ADAMTS10, PLK2, AGR2, IQGAP3, G6PC1, RANBP3L, CCR5, LGALS4, CCDC160, CXCR4, CLEC12A, CCL18, BSPRY, LDHD, AIF1L, ANGPT2, ATG16L2, PTHLH, IL12RB2, NLRC5, HSPA2, MPP7, SAA2-SAA4, ACP3, PRRG2, GNRH1, PERM1, TUBB2B, SLC6A19, NHLRC4, PTGER1, SLC17A2, DEPP1, TRPM2, CD70, HSD11B2, GZMB, TMEM213, AURKB, FGA, NNMT, QRFPR, RUNX3, DUSP9, ADGRE1, BTG2, ALDOC, TCF21, GABRD, ESM1, CD2, INHA, MTCL1, IGSF6, CXCL9, VIM, MUC13, MYO1F, GPC3, CNMD, SLC22A6, ZNF683, DLL4, MAL2, PAPPA, CXCL13, SEMA5B, SLC4A11, HAVCR1, IRX2, SCD, TMEM45B, ORM1, S1PR5, TNFSF14, ADH1C, IDO1, HLA-DPB1, SERPINA4, ASS1
Column: Data_Sheet_3.xlsx-mRNAs-id
Caption: Genes were identified as protein-coding genes or lncRNAs according to their Ensembl IDs (**Supplementary File S3**)  Click here for additional data file

Genes (199): RPE, NT5E, SOX9, GYS2, TALDO1, PAXIP1, B3GALT6, G6PD, PFKP, KIF2A, IER3, HSPA5, GFPT1, CACNA1H, MIOX, CAPN5, B3GNT3, PKP2, GALK1, TPI1, CHST12, CXCR4, CHST4, CHPF, ALG1, ME2, STMN1, BPNT1, B4GALT2, ALDH9A1, TPST1, VEGFA, DPYSL4, VLDLR, PFKFB1, NANP, B4GALT1, DSC2, CHST2, DCN, B4GALT4, GUSB, CASP6, B3GAT1, COG2, GPR87, MDH1, GOT1, CLN6, FKBP4, ME1, GCLC, SPAG4, CHST6, PAM, DEPDC1, IRS2, POLR3K, LHX9, RBCK1, CDK1, SLC16A3, SDHC, MED24, STC1, SOD1, GNPDA1, GOT2, GALK2, TGFBI, EXT2, NSDHL, CD44, PPP2CB, LCT, TKTL1, PSMC4, PMM2, PPIA, CTH, QSOX1, PKM, CHST1, MET, ERO1A, PGAM2, VCAN, NOL3, ZNF292, CHPF2, PPFIA4, GPC4, MDH2, HDLBP, ANGPTL4, DDIT4, STC2, ARPP19, GNE, PC, PGM2, SDC3, HK2, GFUS, MIF, TFF3, AURKA, KDELR3, MXI1, AKR1A1, PGAM1, NDST3, ANG, FUT8, NASP, PYGB, IDUA, P4HA2, AGRN, ALDOA, IDH1, HMMR, GMPPB, ALDOB, GLCE, P4HA1, ALDH7A1, CITED2, HS2ST1, AK4, ENO1, CYB5A, NDUFV3, B3GAT3, UGP2, KIF20A, HOMER1, SLC25A10, SLC37A4, FBP2, SLC25A13, ENO2, COL5A1, CLDN9, TPBG, FAM162A, GMPPA, IL13RA1, PHKA2, TGFA, DLD, AK3, CENPA, PYGL, ECD, EGFR, PGLS, ADORA2B, PDK3, ANKZF1, EXT1, PRPS1, GAL3ST1, GALE, MERTK, SRD5A3, GLRX, GAPDHS, GPC3, LDHA, PLOD1, TXN, RARS1, LDHC, CLDN3, GPC1, COPB2, SAP30, SDC1, XYLT2, ARTN, SLC35A3, ISG20, MPI, BIK, EGLN3, HS6ST2, ELF3, EFNA3, AGL, GYS1, HAX1, PLOD2, SDC2, LHPP, B4GALT7, RRAGD, PGK1, IGFBP3
Column: Data_Sheet_2.xlsx-HALLMARK_GLYCOLYSIS-ABCB6
Caption: [KEGG] glycolysis gluconeogenesis” were downloaded from Molecular Signatures Database (http://www.gsea-msigdb.org) and also listed in **Supplementary File S2**  Click here for additional data file

Genes (61): PGK1, ALDOA, LDHAL6B, ALDH3B1, G6PC1, ALDH1B1, ALDH2, G6PC2, LDHA, HK1, ADH1B, GPI, ALDH3A1, BPGM, AKR1A1, PGM2, GCK, ALDH7A1, ADH7, ADH4, PGAM1, ADH6, ALDOC, ALDH3A2, PGAM4, PDHA1, PCK2, PKLR, ADH5, ALDH3B2, PFKL, PGAM2, LDHC, ALDOB, PFKM, PKM, ALDH1A3, LDHAL6A, FBP2, GALM, ADH1C, PDHA2, PCK1, PGM1, LDHB, DLD, PGK2, ADH1A, DLAT, PDHB, ACSS2, PFKP, TPI1, ENO3, HK2, HK3, ENO1, GAPDH, ENO2, FBP1, ALDH9A1
Column: Data_Sheet_2.xlsx-KEGG_GLYCOLYSIS_GLUCONEOGENESIS-ACSS1
Caption: [KEGG] glycolysis gluconeogenesis” were downloaded from Molecular Signatures Database (http://www.gsea-msigdb.org) and also listed in **Supplementary File S2**  Click here for additional data file

Paper: PMC8785401
